Paper: PMC7999338
Gene lists read by software from the paper's tables and supplementary files (Rummagene). Names were converted to human gene symbols, whatever the organism studied; row order is not kept.

Column: cells-10-00563.nxml--Peptides_Matched_Total
Caption: as actin and glycolytic enzymes α-enolase, glyceraldehyde-3-phosphate dehydrogenase (GAPDH) and annexin 3 (Figure 9, **Table 2**)  List of proteins secreted by neutrophils in adherence to fibronectin in the presence of minoxidil and doxycycline. Neutrophils were incubated over fibronectin-coated substrata for 20 min under control conditions (marked +), or in the presence of 200 µM minoxidil or 20 µM doxycycline. Proteins were separated by SDS-PAGE and identified by mass spectrometric analysis. Mass spectrometric analysis data were taken from experiments with doxycycline. Data for lysozyme were taken from experiments with minoxidil. Analogous proteins that were identified in control experiments are marked (+). The list includes proteins that have been reliably identified in three similar experimentsdoxycyclineMMP-9MMP-8MPOLFalbuminNGALα-enolaseGAPDHactinannexin 3S100-A9S100-A8
Genes (8): MPO, GAPDH, S100A9, ALB, S100A8, LCN2, LTF, MMP9

Column: cells-10-00563.nxml--Coverage
Genes (9): LTF, S100A9, GAPDH, LCN2, MMP8, S100A8, ALB, MMP9, MPO
